Paper: PMC4558593
Gene lists read by software from the paper's tables and supplementary files (Rummagene). Names were converted to human gene symbols, whatever the organism studied; row order is not kept.

Column: bcj201569x11.xls-Sheet1-Supplemental_Table_4_Prevalence_of_driver_mutations_in_patients_achieving_versus_not_achieving_EFS24
Caption: Click here for additional data file
Genes (26): EP300, B2M, TNFAIP3, KMT2A, CD79B, BTG1, CD58, GNA13, CD70, MEF2B, FOXO1, TP53, CARD11, CCND3, CREBBP, PCLO, CIITA, TNFRSF14, STAT3, MYD88, PIM1, P2RY8, H1-2, MYC, PRDM1, BCL2

Column: bcj201569x9.xls-Sheet1-Unnamed_1
Caption: Click here for additional data file
Genes (371): CLDN16, DDX55, DDX59, KLRF1, FBXW8, FSTL1, TMEM39A, TAOK3, LIN7A, TPRG1, SMC6, DLAT, NCCRP1, ANAPC5, RAB21, CALM3, LHB, HECTD4, CIT, SLCO1A2, CLIP1, CFAP251, SMCO1, RUBCN, SAXO6, LYZ, RPL6, ZNF540, DMPK, SLC35A5, ZFC3H1, ZCCHC8, BBX, NTS, TSPAN8, PAK4, PAK2, MAP4K1, LGALS4, MAPKAPK5, C19orf47, E2F7, IFT122, LSG1, IL22, TSLIG3C, ZNF264, RTP1, LRCH3, TOR1AIP1, FBXO45, TUBA1B, SLC6A15, CREG1, ARHGAP31, TBK1, PTPRR, IL24, TCHP, ST6GAL1, MAP3K10, SPX, RASGRP4, PRKD2, IGFL1, PLEKHG2, ATXN2, KCNK6, TP63, TMTC3, IFNG, AHSG, FBXO17, TM4SF19, LGR5, CD200R1L, MDM2, SMG9, TRAPPC6A, CABP5, PCCB, TIMM50, CLPTM1, PPP1R12A, PPP6R1, DMWD, SPRED3, SAE1, SLC35E3, REDIC1, VPS33A, PLD3, VEZT, BDH1, TNFSF18, SST, TMEM116, FETUB, METTL25, RFC4, BCL3, NCBP2, ITPKC, KLRC2, SIPA1L3, TRAFD1, SELENOT, ATP13A3, ACAP2, MTRFR, ATP2B1, TFRC, TMEM207, LGALS14, RSRC2, FBXO27, NBAS, TWF1, CLDN1, LRRK2, PRRC2C, SUDS3, STAB2, KASH5, NAP1L1, CBL, DPF1, PSMC4, KRR1, SARS2, DGKG, HIPK4, GLIPR1L1, TSC22D2, RAB3IP, ALG9, GNPTAB, TCTN1, EML2, BTG4, SIRT2, ZNF507, GLIPR1L2, ZNF573, SLC9C2, SFSWAP, LAIR2, YIF1B, RINL, PLSCR5, YEATS4, RTP4, FYTTD1, ZNF780A, ZNF763, FBXO21, COQ8B, NUMBL, SPAST, CRYGS, NAA25, EIF4A2, CPM, GTF2H3, HIF3A, CCDC50, BCL6, THAP2, TBC1D15, DENR, TGFB1, RIMBP2, FCGBP, RLIG1, TM4SF1, CCDC59, LGALS13, NAV3, ECH1, FAM43A, MPHOSPH9, BEST3, HNRNPL, PTPN11, ATP13A4, TMEM263, PTS, RTP2, CCT2, CGB7, GSK3B, DIABLO, ETHE1, KLC3, OPA1, PCYT1A, SENP5, RPL39L, PYROXD1, CCDC181, TBCCD1, IRAG2, PIWIL1, SPPL3, ACOT1, EIF3K, BLVRB, DLL3, DNAJB11, C19orf18, ZC3H11D, DLG1, IFNL2, CCDC9, CLC, ADIPOQ, RELB, CNOT2, GGN, SAMD4B, DENND5B, PPP1R14A, PARP15, RYR1, PHLDB3, RAD51AP1, KITLG, DYRK1B, ZNF226, RNF168, TMPRSS7, GCN1, SINHCAF, RTN2, ZDHHC19, MUC20, PRX, IFNL3, NBPF10, IL26, TNK2, STRN4, MASP1, DDX1, CEP19, MED13L, ZDHHC17, MUC4, PTPRB, TRERF1, UBE2N, GUCA1C, SPINT2, SRRM4, ZFP30, UTS2B, LMLN, NECTIN2, KNTC1, APOE, MEIS3, LTBP4, BCAT2, SHKBP1, CEP290, NFKBIB, SERTAD3, PWP1, TPH2, LPP, PLAAT1, CATSPERG, ZFP36, UBE2M, STX2, GMFG, CEACAM21, APOD, CAPS2, CD177, P2RX4, ATP6V0A2, CLASRP, CPSF6, ACTN4, NPAS1, APLP1, TCTN2, DRC9, C3orf52, MELTF, IL1RAP, GOLGB1, DNAH10, P3H2, ZNF546, LRRIQ1, MARK4, SBNO1, ACAD10, OSTN, ERCC1, ATP13A5, VASP, UBXN7, NKAPD1, KNG1, HES1, OSBPL8, GIPR, CCDC62, PSG2, PIGX, C19orf33, GLIPR1, SLC51A, TIMMDC1, DYNLT2B, PAF1, RAP1B, RFC5, BRAP, ZCRB1, KLRC1, MYO1H, MED29, POC1B, AKT2, XRCC1, PAWR, SPTBN4, HRG, MRPL18, BCHE, PPP2R5D, FAABTP, TMTC2, SUPT5H, NAPA, TRHDE, PPFIA2, ACSS3, LIG1, ZNF383, CAND1, PPP1CC, ATP6V1A, CAPN12, EID2B, HEG1, TMEM44, TTC9B, RPS16, KDELR1, ACP7, NUP107, EXOC3L2, PIH1D2, ERGIC2, UBE4A, COL21A1, ZNF607, FBL, PPP1R2, CD46, CCDC61, IFNL1, PSG7, AXL, OTOGL, PRIM1

Column: bcj201569x10.xls-Sheet1-Unnamed_1
Caption: Click here for additional data file
Genes (149): H4C4, PSG4, LAMA2, SNX14, MAN1A1, FGF17, ZNF773, CDC50A, BMP8A, EEF1G, SCML4, SLC60A2, SOBP, CLVS2, RPF2, H4C6, WASF1, MUC16, FILIP1, GMDS, NKAIN2, DCBLD1, ARMC2, SLC2A12, C1orf35, SIM1, XKR5, CNTNAP4, FYN, DESI2, H2BC5, OLIG3, NBPF10, SLC35F1, IFI30, TSPYL4, AHCTF1, BTN3A2, FDFT1, DDO, OBSCN, GTF2H4, ZNF98, REV3L, CCN6, H2BC11, RWDD1, CGAS, TRAF3IP2, H2AC13, CARMIL1, PRSS16, PSG1, BTN3A3, NR0B2, ALDH5A1, ERCC3, KIF26B, TRIM38, C19orf44, RPS12, H2AC17, CDKN2B, CALHM5, PSORS1C1, DDX39B, FAXC, TSGA13, OR52N5, TSPYL1, HS3ST5, TRIM15, H2BC15, GPR6, CCNC, IFNA17, ZNF729, PNISR, GOPC, METTL24, FIG4, KIF13A, LILRA3, FAM229B, VGLL2, COQ3, RIPOR2, UGT2B17, RNF39, MAP3K5, RFX6, SLC22A16, H3C7, KCTD11, SPEM1, BEND3, MCPH1, APOM, ADGRE2, SMPD2, IMPG1, KIR3DL3, COX7A2, NDUFAF4, SCGN, DSE, POLR1H, CDC40, SNX3, PRDM1, ELANE, ZBTB24, TPD52, AMD1, KIR2DS4, FAM162B, LST1, RIPPLY2, MYO9B, STX11, ZNF670, LAMA4, TBPL1, PREP, H2AC6, PRDM13, SLC16A10, NR2E1, H4C9, KPNA5, H2BC14, MCM9, RSPH4A, GTF3C6, PGBD1, MYCL, NCKAP5, ZNF593, H4C7, COL10A1, CLEC18B, POU3F2, DTNBP1, PLN, PDE2A, IFNA1, CALR3, ITPR3, CDK19

Column: bcj201569a.nxml--Gene
Caption: of somatic mutations predicted failure to achieve EFS24 at P<0.05, all odds ratios >7.0 (**Table 2**)  Mutations associated with failure to achieve EFS24ODZ3/TENM3KIAA1614C10orf12DIAPH2SEC14L5BAI1SDK2TRIM2MYO19FBLN2COL12A1ALDH3A2KIF1CHEPHFGFRL1HERC2
Genes (15): DIAPH2, ALDH3A2, KIF1C, KIAA1614, TRIM2, HERC2, HEPH, FBLN2, LCOR, COL12A1, SEC14L5, ADGRB1, MYO19, SDK2, FGFRL1
